Paper: PMC5356519
Source: Rummagene, which extracts columns of genes from supplementary tables. Genes are given as human symbols even where the study used another organism, and not in the table's order.

Column: oncotarget-07-67788.nxml--Gene
Caption: Based on the data from UCSC database (GRCh37/hg**1**)  Genotyping results in GDM cases and controlsAdditive modelCYP24A1CYP27A1CYP27B1VDRRXRARXRGGC
Genes (7): CYP24A1 CYP27A1 CYP27B1 GC RXRA RXRG VDR
